Paper: PMC6895980
Source: Rummagene, which extracts columns of genes from supplementary tables. Genes are given as human symbols even where the study used another organism, and not in the table's order.

Column: cancers-11-01650-s001.xlsx-Table_S3-Unnamed_1
Caption: Click here for additional data file
Genes (1465): ARPC1B, MAPKAPK2, LOXHD1, CCDC86, SGK1, RIPOR2, PWWP2B, LST1, MAMSTR, FXN, ANXA9, SLMAP, NEDD9, SEC24D, CD248, NANS, MEGF11, G0S2, SLC45A1, ECRG4, LGALS1, ST6GALNAC2, COL1A2, HECA, SLC16A4, LMOD3, IQGAP2, SH3PXD2B, PSMB9, AIF1, CLCNKB, PPP1R3B, RDH13, SSC5D, HCN2, CDC42EP4, ZNF532, RHOD, MPP7, SLC20A2, DAPL1, CCL14, RIMBP2, FBXL8, EFNA5, EPS8L2, EHD3, YPEL5, TMEM184A, SPR, PLAT, B3GLCT, MDFI, TIAM2, ZMAT4, TMPRSS6, NEBL, INPP5D, TRIM14, SH3RF3, SNX8, CRIP1, TGFBR3, NFIX, TENT5C, ARHGAP27, CX3CL1, SNTG2, COXFA4L2, NLRP1, SLC24A2, RNF13, ABCC4, SRGAP3, GNG4, PRSS8, TGFBI, CYBA, SEMA3F, RCSD1, ARHGEF4, PTPRT, RMI1, HIF3A, CPE, JAZF1, CAB39, CLDN16, TMTC4, C2, ONECUT2, ABCA1, ZNF692, GALNS, RASSF1, TCIRG1, TNFAIP2, HSPB1, JAG2, TRERF1, DEPP1, SAMD11, BIK, TRIM2, EBF1, ADGRB2, FMO2, SLC9A1, LPP, EPHB6, FOXO1, CHRD, BACE2, A4GALT, RGS2, MSC, FGD2, STAP2, ARHGDIB, NDRG1, GALNT9, PLXNB1, INPP5A, STARD13, TRAK1, DOCK2, RGS7BP, BST2, ARHGAP10, B3GALT4, KIFC3, PTPRG, MARCKSL1, DTNA, ADAM23, TMEM18, GAS2L1, AGAP1, MS4A4A, LSAMP, KDM6B, UBR2, NUPR1, ZFHX3, INSYN2B, GIMAP8, TNK1, BACH1, AFG2A, LAPTM5, MT2A, SUSD3, PDGFRB, NFIA, DUSP5, TMEM131L, MAML2, IL34, CHLSN, SSH2, RAB11FIP2, PDE4DIP, KSR1, F3, ZSWIM4, CYRIA, PLAU, EP400, EPN3, MOV10, CSF1R, SGPL1, NT5E, CCDC102A, VARS2, COL5A2, DNAAF5, UBE2E2, COL16A1, RHOU, C1R, CLSTN1, TUB, PDIA5, MADCAM1, STK10, ESR1, CACNA2D3, FUBP1, TTBK1, RAPGEF4, IGFBP4, RAB29, KCNQ2, ARHGAP30, RASGRF2, FNIP2, ALCAM, SYTL3, PLEKHO1, NPTX2, AMOTL1, ATP2B2, ARHGAP29, POLR1A, SMAD3, OBSCN, MRC2, MXD4, MARCHF10, RTN4RL1, CHST11, SOX6, FGF1, RAPGEF1, TAMALIN, WWP2, SLC25A33, SRRM4, PLCG2, PREX1, S100A10, CSF2RB, IGFBP6, POLG, EMP3, MICALL2, ADIPOR2, IGF1R, FERMT3, SLC1A2, RAB40C, ATOH8, MLLT3, LPGAT1, MAP3K11, RASD1, ZNRF3, MAP3K6, TACC1, ZZEF1, SLCO3A1, TLE3, KEAP1, CDC42EP1, GBE1, SCUBE3, CAVIN3, ADGRV1, SCARF2, ERG, BICDL2, ABCB1, PLEKHG4B, MIA, MAZ, TMEM190, CHD5, AFF3, FRMD6, NGEF, PAK6, SCOC, RAB11FIP3, ATXN7L1, RER1, IQSEC1, ZNF608, GNAI3, DPYSL3, DGKI, ZCCHC24, FOXP1, PARD3, VPS13D, CD68, EPHA7, POLA2, FAT1, PLAUR, MYH6, FBXO41, RCAN1, CBFA2T3, PKNOX2, SNX33, ARL5B, HAS1, EIF4G3, GAS7, CALD1, CDK8, C2orf80, SQSTM1, CNTN4, DCAF5, INF2, DOK7, TEAD3, BCAN, TBC1D16, QTMAN, VPS53, LINGO4, PHC2, LHFPL2, PPM1H, DPYSL2, PITPNM3, SND1, MBOAT1, LMBRD1, NTN3, MRAS, PAK1, RAB15, SLA, ABCC1, SH3PXD2A, PIK3R2, CTDSPL, USP13, PTER, EXTL1, RIN3, RUNX1T1, B4GALT1, PTGFRN, ALPL, GSN, AFAP1L2, SLC2A1, MUC20, TCIM, STXBP6, RGS16, PLEKHH1, CSMD2, CSF3R, KCNQ1, HHAT, SLC60A1, KCNJ5, PANX1, TRIM8, MDFIC, TRIM26, IFT57, STAT6, PDLIM2, KANK2, TRIO, OSBPL3, TLCD3A, PLCL1, MTIF3, ELN, CASP4, TMEM140, JAK1, MATN2, CDYL2, GRID1, TGM2, ZBTB5, EXOC3, TAFA2, SRC, BRMS1, KALRN, KCNH3, PPP1R1A, PIP5K1B, B4GALNT1, GFRA1, PTPRN, FOXK2, STIMATE, PLA2G1B, ERN1, BRSK2, DIAPH1, AMBRA1, NOD1, NTNG2, ELMO1, CREB3L1, SLC12A4, USP43, SLC38A10, RAB31, MAFK, ACOT7, PBX4, XKR4, ARRB1, LMCD1, FADS3, MRTFB, AMOTL2, PLXNB2, SLCO2B1, KNDC1, MACF1, SP140L, HLA-E, TPCN1, SPRED3, ELMOD1, FRAS1, DUSP16, ADCYAP1R1, FAM89A, TTC39A, DAB2IP, PGAM1, VSIR, GMEB2, ABI3BP, ZNF217, BAIAP2, USP12, RARRES2, NIN, MGRN1, CD84, PLEKHH3, LNX1, TBC1D24, CSK, CRACR2B, ZBTB46, PRKCB, PLPPR4, PCCA, SHMT2, COL9A2, FHIT, COL11A2, APBA1, MERTK, TNR, TNS1, ARL13B, GALNT2, CABLES1, FOXJ3, MYO10, UBE2Q2, KLF9, LAMC1, AGT, CILK1, JUP, MYT1L, HPCAL1, MAP6, SMOC1, HDLBP, RIMS3, SALL1, CCNJL, DRD2, ANGPT1, RCC2, IFI30, SLC35H1, ENPEP, RRBP1, LASP1, GALNT10, ID3, SMAD9, RHBDF1, AHNAK, TSC2, AKAP13, CSTPP1, DLG5, TLN2, AGTRAP, TREM2, JMJD1C, SLC2A9, ROR1, SLC37A3, LRFN1, EHD1, AHCYL2, EEFSEC, TOM1L2, EFS, TOGARAM2, PRLHR, ANKS1B, KRT8, RPS6KA1, NYNRIN, HTATIP2, MFN2, SERINC5, MSRA, RPH3AL, ZFYVE21, NR1D1, ASPHD2, CACNA1H, COL4A2, URGCP, HDC, GPSM1, KCNIP3, TMCC2, RNH1, PDE7B, TNIP2, HEY2, GYPC, NET1, PSMB7, SPARC, IL6ST, TBC1D8, ITGA11, GATA3, FBXL7, ATP9A, KIAA0040, SEMA3G, FOSL2, WWTR1, CLSTN3, AJAP1, ACAP3, TSPAN9, GNB4, EPHA2, HEYL, SPARCL1, LSM1, ABHD15, SPATA2L, TTC7A, PLXND1, RAB34, IKBKE, SMARCA2, TCF4, ZCCHC7, PAX6, FMOD, RD3, TNS3, SCUBE2, KIRREL1, TNFSF10, MANEAL, MMS19, ST6GALNAC3, UTRN, NOTCH1, VAV2, TSPAN4, GRAMD4, DTX4, BAG3, VASN, TIPE1, DPEP2, TINAGL1, FAM107A, BAIAP3, CCNY, MCF2L, KIAA0513, BCL3, GPR62, KCNQ5, SPSB3, ATP2C2, SLC10A4, STX1A, TSEN54, GPRIN3, NRP2, CFAP65, OPLAH, UMPS, ETNK2, PTPN5, HRAS, EFNA2, FAM167A, GABRR2, NPHP1, RRAD, AGPAT2, SLC38A9, CACNA2D2, QSOX1, KY, CAMK2G, GIPC1, NUMA1, LDB2, SPON2, KCNH8, SHKBP1, NHEJ1, DDX60L, SSH1, ZNF518B, NPTN, PPP1R13L, WDR81, MEGF10, DLST, PCID2, FARP1, C1QB, POU6F2, CFAP251, TFEB, LTC4S, RAC2, RABL3, EZR, CPLX2, RILP, RNF213, LAMB1, EEPD1, CAPZB, ETV6, ITM2C, EMP1, SLC9D1, CDH11, RHBDD2, ZNRF1, LAYN, NOL4, KLHDC7B, CERK, GAB1, SELENBP1, ETV1, MTUS2, GALNT14, MGMT, NFASC, MMP9, PDE4B, PLAGL1, HR, TRIM44, TRIM67, GFOD1, TBC1D1, ECM1, AFAP1, DTX1, TRAF5, PIK3CD, KCNMB4, SEMA7A, WDR5, BMF, TMPRSS2, PKIB, FMNL3, KIF13B, ZBTB20, VSTM2L, ZCCHC14, VSNL1, MVP, ITGAE, ENG, TRPT1, DSCAM, F2R, EVL, ANKRD44, COL12A1, RTP4, ANXA2, CYFIP2, SVIL, STOX2, FOXK1, GNAS, EXOC4, PRKCH, ZNF648, ERMP1, CCDC89, BCAT1, CADM1, SLCO4C1, FAM193A, TRHR, PARVB, CTNNA3, DAAM2, TTYH3, CASP1, SEC61A1, POLR3B, CTBP1, KCNK12, SYNPR, NPAS2, CAPN2, HHATL, GPR27, TRIM65, MAT2B, CAPG, GMFG, LPCAT2, CERKL, TBCD, GLI3, WWOX, ROR2, CHRNA4, P4HA2, ADAMTS13, CNPY1, PRKD3, MAML3, FXYD6, PRKAB1, PLAAT4, SAMD9L, ENOX1, AP3B1, NR5A1, CAMK2A, CSRNP1, XRCC3, ABHD6, TRAPPC9, RNLS, PRRT3, DPF3, ATP2B4, AXIN2, ALAD, EMILIN2, PLEKHG3, FSTL4, TP73, CRTC3, TMEM51, SYNM, TANC1, C1QA, GRIP1, ACSL1, USP54, GRP, TRIP6, ASS1, CNTNAP3, TRAM2, LTBP3, MARVELD1, PIGZ, CRYM, APBA2, PEX14, PLCXD2, DAPK3, DNM3, PDGFD, STK24, DIO2, PRKN, CDH8, FYB1, SEPTIN9, RTKN, PLEKHM3, TBX20, NAA38, MAL, CADM3, SMOC2, DENND2B, TEKT2, EPN2, TSC22D2, PDXK, PRKG1, IGFBP7, OSBPL10, TRIM27, ADGRL2, NFIC, FRMPD2, MRPL23, CDKN1A, CAMTA1, CD72, ELL, DZIP1L, SFXN1, TCF3, B4GALNT3, MAP3K12, HIPK2, SLC15A3, PREP, ADARB1, NRG1, MSRB3, CRIM1, NRXN2, LSP1, IFITM1, CACNB1, ALKAL2, LAMC2, MTOR, SLC6A17, ARHGEF10L, ZMYND15, RAB20, CDK19, ATP1A3, WDR20, FAM53B, CSF1, STC2, ADCY3, LGALS3BP, NR3C1, PHACTR4, F11R, PRRT1, COL2A1, NAV1, CHSY1, FRMD4A, RGS17, TNKS, MAGI1, DKK3, CENPN, SH3BP4, OBSL1, GSG1L, DDB2, CYS1, GLRA3, ALDH7A1, SMAD7, CCDC57, ARID5B, METRN, ATN1, NHERF2, CDC25B, SLC12A7, HDAC5, AGR2, ADARB2, GABBR2, ATPSCKMT, ADGRA3, FRMD8, COL18A1, BCAR3, MUC5B, MAD1L1, CAVIN1, ARHGEF3, PTCH1, PODXL2, FKBP11, BRD3, SCCPDH, RAPGEFL1, LRCH1, NRP1, KLF7, CAMK1D, CD6, LRRFIP1, IRF1, WDR27, CALHM2, REEP6, ANO10, TUT7, GALNT17, SLC7A1, HIVEP2, STAT5A, PDS5A, MED12L, FYN, KCNH2, ENTPD4, CDR2, CDYL, SMOX, PPCS, ZFP36L2, EEIG2, PTPRN2, ARNT2, FAM171A1, FBN1, QTGAL, SETD2, C1orf54, CHD7, SFMBT2, METRNL, LARS2, NCKAP5, SLC1A5, USP38, SLC9A9, RARG, NAB2, PARD3B, YLPM1, AP4S1, MGAT5B, SIL1, PRKCE, VAMP8, RORC, ZNF598, TAFA5, MAPK7, WHR1, SPEG, FKBP10, MAN1C1, ANXA4, TMEM106A, CYTH2, DENND1B, DOCK1, IRS1, SYT7, IDE, SOCS7, RELT, SLC39A4, MRPS14, SERTAD2, TULP4, NES, USP53, ITGBL1, ERLIN2, ALS2CL, CYTH4, CAB39L, ECE1, XPNPEP1, ACTG1, PRSS23, TGFB1I1, THBS1, GNG7, RAPGEF3, RASSF8, CACNG6, FOXL2, CCDC50, ADAMTS12, PLAG1, ALPK3, TMEM266, GRM7, FBXO2, NFE2L2, DUSP1, LRRC17, DAP, MAPKAP1, ITGAX, MYOF, ADAMTS2, CDC42EP3, TOLLIP, MTERF1, PLBD1, DNAJC17, KCTD15, BOC, PYROXD2, UBE2I, LY6G5C, SLC25A25, ISOC1, SNX25, BCAS4, LEMD2, UNC13C, RND3, HSPA2, SGIP1, LGALS3, WIPF1, RBMS3, STIP1, PRTN3, TRIM62, SLC35F4, TNXB, RBPMS, ITGA9, ZNF576, ROBO1, RAB8B, FHL3, B4GALT2, SLC39A7, DYSF, FRMD4B, MYO7A, SNF8, IL18, NCOR2, ST14, PACS2, CDR2L, VEPH1, ENC1, LEPR, OTUB2, ALDOC, CKB, MSH3, NARF, CMIP, MGLL, TAF12, BCAT2, TOP6BL, ASPSCR1, ZDHHC14, MAMDC2, RHOF, LAP3, ARL16, NIBAN2, DLC1, ABLIM1, NXN, PCSK2, RBM47, ADORA3, TADA2B, TRIM47, TMCO6, NAXD, TNS2, HDAC4, MOCS1, PYCARD, NTHL1, TM4SF1, PDZRN4, IFIT2, PGD, ANKS1A, FAM174B, POR, SHROOM1, ITGB5, MLLT11, SRGAP1, SLC1A1, ARHGEF17, STXBP2, ALAS1, FAM163A, ITPKB, MCM7, HK1, TSPYL5, PLEKHA4, SEMA4F, SDC3, LIMS2, ATP11A, RINL, CYP11A1, TCERG1L, TIMP2, MARCHF1, AEBP1, SETBP1, PPFIBP2, EDEM1, PPP1R12B, NACC2, MCPH1, EIF4H, CDCA7L, RHBDF2, SPOCK1, KRT18, ADCY9, C1QL1, ZNF777, JPH3, SIRPA, ERICH1, SGPP2, EGFLAM, RASAL2, MCC, CORO1C, PHLPP1, JARID2, ITPRIPL2, TBCK, ZNF710, IFFO2, IFNGR2, TYRO3, DDAH1, TLR4, FRK, CD9, SEMA4D, PCOLCE, MXRA7, STARD9, TPST1, SLC7A5, FABP3, MYO1B, TRABD, SLC22A23, ERC2, LRMDA, LRRC10B, AGPAT3, NLK, NEUROD4, EPS8L1, HMGA2, NMNAT3, PLCH2, GRID2, DHRS3, RYR2, FAS, SBF2, C6orf47, GPR157, CSMD3, PPM1L, LYST, PPP1R13B, RAB27A, CYB561, CIITA, FAM171A2, BCL9L, FAT3, ALDH2, IL4R, PPFIA4, BANP, SGMS2, RPS6KA2, ASPH, IFITM3, TMT1A, NEDD4L, SLC47A1, CCN2, LMO4, NR2F1, MYO1C, SLC43A2, SPATS2L, EGFR, APOL4, PPP1R1C, HYAL2, F10, PTPRU, ITGAL, MSI2, ARSI, REXO1, C1S, ERMAP, FGD6, MFAP4, DISC1, PIK3C2G, VAT1L, AEN, ARRB2, CYFIP1, HHIPL1, ACOX2, MACROD1, ANKFY1, GDPD5, DAZAP1, DCC, RNF130, MRI1, BSN, PAPPA, PPP2R2D, C22orf42, STEAP1, CTNNA2, ZMYND8, FDFT1, MYH15, ZMIZ1, CHST14, EIF2AK4, GPHA2, SIPA1, EEIG1, TIMP4, SCARA3, SAMD14, CPNE5, TMEM201, CADPS2, CLYBL, PRKCA, APOL3, CDK2AP1, CDKN1B, TMEM79, PLA2G2A, SMAD6, THSD4, USP2, NGFR, LRIG1, PTK2B, PERP, CAPSL, SLC38A2, SLCO4A1, SYNJ2, KLF6, C8orf58, CABP1, IRAG1, EIF3H, CPXM2, PDE2A, CLCNKA, IFI27, PDGFA, CD4, VTN, SLC2A13, SPNS2, PDE3A, CDC50B, MCAM, CCDC88C, KIF26A, LTBR, S100A4, CCDC33, AFF1, ZSWIM6, HABP4, PBX3, CBLL1, ADPRH, ELK3, RING1, STEAP2, RBMS2, DACT1, ITGB2, ETS2, NR2F2, YTHDF1, SLC4A7, RP1L1, PLVAP, CHST1, CRISPLD2, PHLDB1, PDGFRL, TSPAN14, LDLRAP1, STX2, ADPRHL1, KCTD16, TMEM273, NOTCH4, NISCH, ATXN7L3, HAAO, MBP, POLE4, FGF2, PLEKHA7, CNIH3, CDH3, ADGRA2, SDHAF3, ABR, MYH11, SV2A, TRPS1, ATXN1, APOBEC3C, PLEKHG2, BCL11A, NHERF1, SUSD4, GMDS, SBNO2, RPTOR, SNTG1, NAV2, SEMA6C, RYR1, EPHA4, MYH9, DECR2, OGDH, PPP2R2B, AGRN, RAVER1, DAB1, NT5C2, RASGRP2, CBX4, ABI3, UBP1, IQSEC3, TCF7L2, PRSS22, ARHGAP1, SEPTIN8, RAP1GAP, LRP4, RCBTB2, MARCHF3, MAPK10, BMP1, CPT1A, SYT3, CHST8, RASSF4, TAGLN, VWA1, EPHA10, STAT3, KIRREL2, PTPN22, DCBLD1, MEIS2, KNCN, ZBTB16, BMPER, HCLS1, TMEM181, KANK1, SNX24, SQOR, PLCE1, SLC43A3, ATXN10, ZFHX4, THY1, GRK5, MAP4, MINK1, LRP5, FBLIM1, AQP1, CCND1, RFTN1, UBE2QL1, ADCY6, IMMP2L, VPS37C, TUBB3, IER3, DOCK6, ZFPM2, S100A16, ENTPD3, ABAT, EPB41, PRKCG, INTS7, CEACAM1, CRABP1, HLX, SGMS1, SPSB1, SNX29, VEGFB, UNC5B, ASTN2, HCST, SPRED2, TP53INP1, WWC1, REEP5, STN1, ITGAV, GRAMD2B, PHAF1, EHBP1L1, DISP1, MYD88, LCN2, GRIA4, KCNC4, SERPING1, RASGEF1A, TTC22, BCL9, LGALS2, SYTL2, TACC2, SHISA7, SIX5, ZBTB38, GUCA1C, ADGRD1, FUT9, SSBP3, DERL1, MTA1, PLOD2, MN1, LAMA5, TNK2, ANKRD13B, NID1, WDFY2, SMTN, SPRY4, SP100, MITF, MCTP2, PDE8B, CACNG2, IFIT3, PBX1, DPP6, RGL2

Column: cancers-11-01650-s001.xlsx-Table_S5-Unnamed_1
Caption: Click here for additional data file
Genes (443): SH3PXD2B, PDZRN4, TLE3, PCOLCE, PLA2G1B, SPR, TBC1D8, ADGRD1, MEIS2, JUP, NR5A1, TCERG1L, PACS2, HDC, FOXK2, SLC12A7, CCDC57, RND3, MTOR, EHBP1L1, KCNQ2, GAS2L1, CENPN, APBA1, CCL14, CAB39, COL5A2, SELENBP1, CCNJL, KRT18, SCOC, SSC5D, MYO7A, BRD3, ATP11A, PLCG2, SYNM, PLCL1, ADORA3, DNAAF5, BSN, MYH11, MCTP2, GPRIN3, AMOTL1, PPP1R13B, NHERF2, ARL13B, C6orf47, LRMDA, PLCH2, TNFAIP2, LASP1, NISCH, TTYH3, RASD1, CDKN1A, BAIAP3, STAT6, ERICH1, FAM89A, FRMD8, ADAMTS2, MT2A, FBXL8, SLA, RAPGEF4, METRNL, CDK2AP1, DPYSL3, COL9A2, DUSP1, STOX2, TLCD3A, EZR, CTBP1, ALPK3, GRID2, ZMIZ1, CAB39L, NLK, ARL16, PPP1R13L, TIAM2, EIF2AK4, KCNJ5, FOSL2, RIPOR2, SLC38A9, MYH15, ERN1, FBXL7, TADA2B, STARD9, ERMP1, SLC16A4, ALDH2, CDR2L, CRIP1, SPOCK1, CBX4, DPYSL2, CHST1, DAZAP1, UNC13C, LAYN, FKBP11, CACNA2D2, HIF3A, NFIA, CYP11A1, KLF9, AHNAK, LINGO4, IGFBP6, TRIM2, NLRP1, INF2, MYO1C, ITGAE, KANK2, RAB8B, SPATA2L, SNTG2, DENND1B, MYOF, MRI1, GPHA2, SEC61A1, CYS1, KIAA0513, TRPS1, ADPRHL1, USP38, PCSK2, ZDHHC14, LYST, SIX5, CD4, ELN, LRCH1, SPSB3, VAV2, DLST, LAPTM5, LRRC10B, B4GALT2, RBMS2, LGALS1, NPTX2, CYRIA, SMAD6, NAXD, PIGZ, PBX4, TMEM190, RPS6KA2, RIMBP2, MERTK, DAPL1, SLC35F4, IER3, USP43, TRIM65, MOV10, INSYN2B, OSBPL10, PERP, SLC25A33, EPHA2, SLC1A5, ZMYND15, SLC39A7, KIRREL1, GPR62, FAM53B, RGS16, MARVELD1, HCN2, NEDD4L, UBE2I, TRAM2, METRN, SBF2, MAFK, MUC5B, ARID5B, POLR3B, FDFT1, CNIH3, RILP, ERC2, STAP2, DTX4, NANS, PLA2G2A, MCAM, TRIM44, CCDC88C, LRP5, NOTCH1, B4GALT1, SEMA7A, CASP1, EPHA7, NOL4, PYROXD2, MTA1, ABCC4, SLC45A1, PRKN, TYRO3, ETNK2, MPP7, UBE2Q2, RARG, RHBDF2, FOXO1, INPP5A, SFMBT2, RABL3, SNX25, TRAPPC9, MAMDC2, TMEM181, NDRG1, WDR81, RCBTB2, BST2, LSP1, ACAP3, LRIG1, PLXNB1, CPLX2, MINK1, FOXK1, SPEG, NT5C2, CX3CL1, HR, TSPAN9, UMPS, SLC2A9, SQSTM1, PDE7B, CHRD, BAG3, LPCAT2, CPT1A, PHLPP1, APOL4, CACNA1H, RAB20, TRPT1, TEAD3, CERKL, ETV1, AJAP1, BACH1, RRBP1, FARP1, CBLL1, FUT9, AKAP13, ETS2, LRFN1, POR, MAPK7, CRABP1, TMPRSS6, SCUBE3, CFAP251, NUPR1, CORO1C, PLVAP, NRG1, KCNH8, WHR1, SNF8, DOK7, FAM163A, TENT5C, FAM171A1, HTATIP2, PRKCH, NFIC, TNKS, UBE2E2, ZBTB46, NES, MLLT11, PAPPA, SQOR, ARHGAP30, NR2F1, PDGFRL, ZSWIM6, DAP, CD248, TM4SF1, LAMA5, PRSS8, HRAS, WIPF1, ANXA9, MBOAT1, TSEN54, ARHGEF3, NHERF1, PLOD2, CALD1, FRMD4B, PLEKHA4, COL18A1, PLEKHH3, CLCNKB, CD84, MAPKAP1, RMI1, CDC25B, GLRA3, SH3BP4, SNX29, RER1, SYTL2, BCAT1, RING1, CYB561, TTC22, ZCCHC24, LSAMP, PCCA, PBX1, SNX33, ASPSCR1, RASGRP2, NCOR2, TRAF5, FAT3, TIMP4, TSC22D2, SLC2A1, CHD5, GUCA1C, C2orf80, MACROD1, STEAP1, ALDOC, RARRES2, NCKAP5, RAB40C, SYT7, SLC12A4, PDE8B, TRIM27, SMAD7, ITPRIPL2, TNIP2, NRP1, RBPMS, SLC10A4, TP73, DOCK6, AP3B1, AP4S1, REEP6, ATN1, MSH3, STXBP6, TRIM26, RAPGEF3, RPH3AL, MXD4, FXYD6, GFOD1, SMAD3, CADM1, FAM167A, MRPL23, CBFA2T3, TNR, GIMAP8, PODXL2, RASSF4, PIK3R2, DSCAM, PLEKHG2, DPF3, EPN2, ZBTB16, NEDD9, MSI2, RAB34, GBE1, ADCY9, LTBP3, C1QL1, EFNA5, PTCH1, CACNG6, RAVER1, LGALS3, HAAO, VARS2, CCDC89, RHOF, CTDSPL, TINAGL1, HDAC4, ASS1, NEUROD4, C8orf58, DNM3, PLAGL1, HDAC5, CASP4, DIAPH1, CSRNP1, C1S, WWC1, NHEJ1, DISP1, MGRN1, TUBB3, HPCAL1, PPFIBP2, CADM3, HHIPL1, MFAP4, PDLIM2, SDHAF3, ABCC1, VAT1L, BCAR3, ADAMTS13, LDLRAP1, C22orf42, ARHGAP27, TRIM8, ASPHD2, TCIRG1, RCAN1, ZFHX4
